Paper: PMC12244173
Source: Rummagene, which extracts columns of genes from supplementary tables. Genes are given as human symbols even where the study used another organism, and not in the table's order.

Column: mmc1.docx-3-Biomarker
Genes (6): CRP IL10 IL17A IL2 IL4 IL6

Column: mmc1.docx-4-Biomarker
Genes (5): CRP CXCL8 IL10 IL17A IL6
